Paper: PMC11329415
Gene lists read by software from the paper's tables and supplementary files (Rummagene). Names were converted to human gene symbols, whatever the organism studied; row order is not kept.

Column: 10571_2024_Article_1492.nxml-Table_2-Gene_symbol
Genes (23): ADIPOQ, APOA2, APOC1, APOC2, APOL1, C4A, C6, C7, C8B, CD163, CFHR1, CFHR2, CFHR4, CLEC3B, CRISP3, F12, F5, FN1, HABP2, LGALS3BP, MASP1, PLG, VWF
